Paper: PMC8252845 (part 36 of 57)
Gene lists read by software from the paper's tables and supplementary files (Rummagene). Names were converted to human gene symbols, whatever the organism studied; row order is not kept.

Column: mmc5.xlsx-TotalGO-Unnamed_296
Caption: Multimedia component 5
Genes (216): NTRK3, STAT1, ZFP42, TFEB, CTHRC1, KIT, APP, TFRC, MEN1, JARID2, IFT88, DTL, ACTR2, NSD3, RAPGEF2, EED, DVL1, UBE2N, KLF12, MXD1, TRIM32, ABCA1, LPL, CYP11B2, BMP2, HMGB1, ARHGAP5, BCL6, SET, DLL1, WT1, CCN2, NTF3, GRM4, CHD4, BCL10, ING1, STIM1, ERCC2, ACSL4, H2AX, TGFBR1, EN2, NFATC3, NR2E1, DICER1, PDGFB, XRCC5, RTN4, HOXB3, PURA, SKI, PLK1, MTA1, BTK, ACKR3, AGO1, MSC, S100A8, PAK2, ERCC8, AMD1, COL1A2, PRDX3, IL6R, TRAF6, SMARCA4, TAB3, CYC1, MAP2K7, TNFRSF12A, RAX, CEBPB, CBLB, WNT3A, FBN1, FCGR2B, KLF15, IL6, BMPR2, PTGS2, TP53, NOX4, TRIM11, UBE2I, FMR1, CDC14A, EGLN1, PAK4, SP1, CACNB2, GDNF, GSTP1, DEDD, IL18, FGFR1, CXCR4, TOPORS, EIF4G1, PRKCH, BTG2, NR4A3, EPHA2, JUN, PAK1, ITGA6, STAT5A, SNX19, HDGF, OTUD7B, TRAF7, CREB1, MXI1, NFIB, JAK3, CASP3, ATF3, FGFR2, HMGA1, ZNF513, S100A9, SMARCD1, GRB2, S1PR1, CAPRIN1, HPSE, NR3C2, SOD1, PMEPA1, TCF7, ICOSLG, HNRNPD, TACC1, DYRK1A, CPT1A, SOCS1, ACTB, ROCK1, AIP, ADAMTS9, ALCAM, UPF2, ANG, RAB23, AURKB, NR4A2, HNRNPU, SPIN1, ADAR, TNFSF12, TSPAN14, TLR4, HELLS, BTRC, PPM1A, FOXG1, ANK3, AGPAT2, PTK2B, MMP9, REL, TNFRSF11A, CDK16, PSIP1, MAPK8, RAB10, TICAM2, TNF, NFIA, TIAM1, MAPK7, NR5A2, TRIM24, NF1, PITX1, ITGB1, ATG5, PAPPA, TCF7L1, CLOCK, BID, TFAM, PTPN14, AR, DAXX, PPIB, HDAC6, ATAD2, TERT, ESR1, PTGER4, MMP14, DKK3, NAV3, ERBIN, FKBP1B, MAP2K3, IL25, GJA1, MYC, TNKS2, PLS1, PTPN2, SPDEF, PSME3, ING4, FMOD, PROX1, TGM2, IL13, HDAC1, CDX2, MAPK9, FOXO4, PER1, PSAP

Column: mmc5.xlsx-TotalGO-Unnamed_297
Caption: Multimedia component 5
Genes (217): SDC4, RNF2, LGR4, PRKCZ, STMN1, PIK3C2A, FOSL1, CHUK, CAMK2G, IKBKE, SP1, THRB, RARB, DAB2, DPYSL2, PRDM1, ILK, SIRT7, VAMP2, POR, BRD7, DUSP2, SEMA4D, DNMT1, ABL1, RAC1, RAB5A, ZNF513, STAT1, IL18, COMMD1, ING5, GPD1L, FGF11, ADAM9, PROX1, SRF, E2F6, MEF2D, RAB27A, CDK6, AGPAT2, HIF3A, NFIA, ERBB2, ELF4, MCM2, SATB1, TAF9B, RAX, PRKCB, ITGA5, RNASEL, COL5A1, FOXO4, LAMC2, HNF4A, NPAT, CLU, RAB11FIP2, MAGEA3, CDX2, VSIR, PKN2, ANXA2, PBX2, TF, WT1, IRF4, METTL3, FOXP3, ATG5, CASP8, ROS1, HMGB2, TNFRSF12A, MAP2K7, EFEMP2, ASF1B, PADI2, FGF2, PAK4, APP, CAMK2D, PAX8, TDG, TGFBR1, SEL1L, RHOA, IGF2, FGFR3, FGFR2, STAT6, IL34, S100A9, CTNNB1, MATR3, SATB2, HTR2C, ZEB1, TOMM20, GRB2, BNIP3, COL5A2, TRPS1, PLAG1, TRIM68, HMGB1, TGFB2, DMD, MXD1, RBBP8, BCL2, BRPF3, MAPK9, CDKN2A, CTHRC1, PBX1, MECP2, ARNT, E2F1, HIF1A, IL12A, FOXO3, PTEN, DAXX, CDC42, NODAL, RAB12, ACVR1B, PRKACB, DLL1, RAB5B, CD44, MEF2C, HK2, CCL20, CEBPB, PDCD4, SPRY4, SMAD1, ZNF83, NOS3, HSPG2, PTK2B, HMGA2, PPM1A, ETS1, ARID2, HSF2, MITF, SFPQ, NR2E1, CASP3, HUWE1, LATS2, CYP8B1, AKT2, VEGFC, FGF8, PAK2, AGO4, CLTC, ROCK1, CADM1, MASTL, DVL1, WWC1, CSF1R, WNK1, TRIM11, IFIT2, MAP3K14, BCAR1, ARF4, TTF1, DNAJC27, AR, EZH2, MYCN, NPNT, P4HB, BMPR2, ZNF611, JUN, CASP8AP2, CRIM1, HOXA10, IL6R, SUZ12, MTDH, SMAD3, STK4, HDGF, EDN1, EIF4G1, SPDEF, RAB1A, ZNF254, SOX2, SNAI2, ZIC3, NKX3-1, PLK1, ATF4, SMAD4, DEFB1, ASZ1, BMAL1, KDM5B, TRIM24, CAV1, CXCL10, PRMT5, DNMT3B, SRC, HNRNPU

Column: mmc5.xlsx-TotalGO-Unnamed_298
Caption: Multimedia component 5
Genes (208): VLDLR, RGS5, PPP1R10, HSF2, NR1H3, MAFB, TGFBR2, TIMP3, FGFR1, BCL10, MAD2L1, IRF7, NOTCH3, NR5A2, HDAC6, GRB2, ANXA2, CUL5, TERF1, BCL2, MEN1, ALK, IGFBP3, TYMS, TRAK1, PROP1, HNRNPD, ECM1, SMAD3, TGFBR1, CLOCK, FGFRL1, HRAS, CCL7, S1PR1, ARID2, GATA3, MYO1D, CRIM1, MAP3K14, BRCA1, HNRNPA1, PRMT5, IGF2, SLIT3, STK40, ING4, DDAH1, YOD1, BMPR2, TP63, ILK, FOSL1, SMAD5, CDX2, SETDB1, ARIH2, DYRK1A, INPP5J, KLF4, NR2E1, BECN1, DIRAS3, PIK3CB, CCNF, TAB3, TERT, SYK, ARPC5, ZNF652, HMGB1, NR4A2, JUNB, ARL6IP5, WNT1, ING5, MYBL1, PRKAA1, KMT5A, BMP1, PDE4B, BAP1, PRDM1, ETS2, GREM1, PTPN11, RAB13, MEF2C, NCKAP1, IFI27, MYC, PPARG, JUN, MET, CSF1, POU4F2, NPNT, ABCA1, CXCL12, COPS5, CYC1, STAT6, CCL5, ATM, BAG1, TRPS1, RBAK, SEC24D, PTP4A3, PDGFC, HIF1A, HMGA1, CD226, LIN28A, RPIA, FGFR3, ZFP36, SIRPA, NOD2, POU2F1, DKK1, TF, ELF4, CHD4, NABP1, DAPK3, DUSP10, RAB1B, CCNT2, GCFC2, FOXC1, IL1B, NR1I2, SMC1A, DRD1, MSH3, RUNX2, ZEB1, MALT1, PRDX3, DAPK1, ARID1A, MPL, PLXNB1, PIAS3, DLL1, CDC42, JAK3, FSTL1, RBFOX2, PMEPA1, ADAR, TBK1, S100A8, MYB, NCOA3, AMFR, TFEB, FGF2, EIF3A, RASSF2, RNF123, ACTB, NR1H4, IL11, TNF, TP73, CLDN10, CXCL10, HNRNPU, FGB, ZNF248, DAXX, DHFR, AMD1, ANLN, BIRC5, STK4, PTEN, SHC1, DTL, FOXP3, WNT7A, FOXE1, SMAD4, MMP16, VAMP2, TRAF7, MXI1, WT1, FASLG, TBC1D9, PER1, ATAD2, PRKDC, APP, SMARCA4, MAP3K7, CARM1, PROX1, RET, NOS3, NBN, IFNAR1, RDX, CDK3, SNCA, HOXB3

Column: mmc5.xlsx-TotalGO-Unnamed_299
Caption: Multimedia component 5
Genes (216): REST, SNX19, PRKAR1A, CERS2, TNFSF11, HIF1A, RFX6, CAMK2G, SIRT6, MTOR, INPP5F, RAD50, METTL3, NR1H3, ADRB1, MYCN, DOCK1, ENG, NEDD4L, PER1, ANXA2, ATG9A, NR2E1, RAX, MET, CYBB, PTK2B, WNT3A, BDNF, COL4A2, MYC, RAB1B, NFIB, RXRA, CPEB4, GLI3, NFATC3, JAZF1, MTFP1, SP7, IGF2, PTEN, ZFP42, CRKL, REL, CDC40, ANK3, TBXA2R, CYP8B1, COL4A1, CD151, STAT5A, SOX2, S100A9, PRP4K, NTRK2, CCN1, ITGA9, SPHK1, PROS1, FOXO4, BMPR2, PTPRD, IRF2, OTUB1, NR5A2, PAX6, CCNL1, MTA2, CD44, E2F6, HMGCR, SFPQ, EDN1, DKK2, ATAD2, SELE, HPGD, BMP7, MAP3K12, SATB2, DEFB4A, NTN4, TERT, FGFR1, HDAC1, DNMT1, SOD1, ZIC3, RUNX1, NRAS, ATG4D, MAP3K7, PDGFB, AGO4, TRIM24, LPL, FOXO1, ICOSLG, PTGS2, SRSF11, PRKAA1, RHOA, E2F1, CXCR2, ZNF652, TCF7, PTK2, RUNX2, MRPL18, AMOT, FCGR2B, CEBPB, ADAR, SMC1A, PPP1CC, IRF7, IL11, ULK1, TGFB2, CPT1A, CCNG1, UBE2I, FBXW7, GATA3, ALDH5A1, STAT6, PTCH1, P4HB, ZBTB11, RNASEL, LHCGR, RASGRP1, BMPR1A, BCL7A, SNAI2, UBQLN1, EED, MYO10, ECM1, WNT4, ONECUT2, SLIT3, COL5A2, RORC, KDM2A, BNIP3, PRKCH, GNAI3, PAM, CTBP1, SLC2A4, NR1I2, CAV1, KLF4, EIF3A, CCNA2, WNT7A, ESRRA, SETD2, CDKN2A, INPP5J, MAP3K5, SPDEF, MYD88, HDAC4, BASP1, TNFAIP3, ANG, RDX, NCOA3, FADD, RPIA, FGFRL1, HOXD8, CROT, UBE2C, BTK, FASTK, CLU, RAD23B, PADI2, VEGFA, ATG4B, IGF2BP2, CCND3, PRKD1, GADD45A, CCRL2, SYCP1, MYB, DLL1, PALD1, DNMT3B, MASTL, ARID4B, GDNF, LEFTY2, TCF21, RYR3, RHOBTB1, MAP2K7, GREM1, ERBB4, ALCAM, KSR1, AR, BMI1, ILF2, FGB, FBN2, BAMBI, DAB2, NTRK3, MALT1, NTF3

Column: mmc5.xlsx-TotalGO-Unnamed_300
Caption: Multimedia component 5
Genes (207): FOXO1, PPM1A, TRIM68, CDK6, ATG5, CRTC1, NR4A3, WWC1, CD274, POMC, ILF3, FZD7, AKT2, RAD50, SOX5, FGFR1, SHC1, RNF2, ICAM1, PRDM1, ARF4, PMEPA1, HDAC4, ZFP42, PCBP1, MAP3K7, MAGI2, MAP2K7, GLI3, TSPAN14, BMP2, FRZB, REST, EFEMP2, MEF2A, TBC1D14, PRKCE, HSPA1B, IRS2, POU2F1, ARID3A, CSNK1A1, TREM2, MTHFR, MXI1, MAP3K9, VEGFA, HNF4A, MCM8, PDE4B, MSI2, RELA, KCNH1, GPC3, SELE, IRF5, PRKD1, STAT3, SOX2, PIKFYVE, NF1, PTGS2, GNA13, CREBZF, ATF6, HMGA1, TRIM71, KLF4, RASGRP1, HUWE1, DYRK2, PIM1, HIPK1, FOXM1, PROS1, NTF3, TCF7L1, NR2E1, GRM7, FOXP3, PIK3CG, PPARA, PRKDC, CD40, CA2, CCN1, TGFBR1, GREM1, NFATC2IP, IRF4, TRIM24, ANG, TLR3, GSK3B, AIP, ARID2, NR1H4, KDM5B, AURKB, RTN4, RUNX1, ZNRF3, HOXA10, STC2, KIT, KLF15, IL25, RAB1A, ZNF513, CARD10, ASF1B, CCDC88A, RARB, E2F2, BRAP, PRKAA1, SREBF1, APP, DNAJB11, CD24, DYRK1A, CRIM1, CAMK2D, ICOSLG, NAA10, CENPF, TOPORS, UBE2N, ROBO1, PPARG, DKK2, VAV3, CAMK2G, EDN1, TNKS2, TFF1, IGF2BP1, SFRP2, GDF5, ZIC3, BMPR1A, ZNFX1, SMURF1, CTHRC1, SPRED1, CLU, CCN2, HELLS, SYCP1, ETS2, ATF4, CUL2, MYCN, AIFM3, RFX6, VEGFC, PIK3C2A, ILF2, VIM, CADM1, BAMBI, SMAD3, NOD2, FGFR2, FGB, SIRT6, PCK1, SIAH1, BRCA1, SOX7, JARID2, SIVA1, SLC6A3, PATZ1, PTPRO, TGFB2, FZD6, TNFSF11, CDK19, XIAP, PRKCH, CDK8, BCL2, JUN, PTBP3, DEFB4B, STAT1, AR, IFNB1, ITGB1, LLGL1, MAPK7, MTA1, ANXA1, PTK2B, EIF4A2, FOSL1, NOTCH1, TRADD, PTK2, RBAK, ESR1, NKIRAS2, CAPRIN1, PDCD10, DAXX, HDAC8

Column: mmc5.xlsx-TotalGO-Unnamed_301
Caption: Multimedia component 5
Genes (215): MTA1, ERBB4, BMI1, RORC, LOXL2, MTPN, STAT1, GABARAPL1, ERBIN, YAP1, PRKCH, RAB12, SLC2A4, ATG7, IMPDH2, ONECUT2, SPHK1, CALCR, CD40, GSK3B, NFATC2IP, SYK, IL10, IL34, TFAP2A, DYRK1A, BTG2, WNK1, SKP2, BRD7, ANLN, CA2, PAM, GNA13, MTDH, EPHA2, RAPGEF2, FOXP1, MET, JAZF1, NR5A2, FOS, TNFSF11, NR0B1, NEO1, CKB, ZEB1, TRIM11, KLF4, EYA1, MMP3, HNRNPK, SOX6, PTCH1, AR, JAK2, MAGI2, RARB, HUWE1, LDHA, CNR1, HMGCR, ETV1, HPSE, MECOM, AGTR1, NOTCH3, PROX1, MYD88, ARHGEF2, BMPR2, ANXA2, RHOB, FOXQ1, CSF1, BGLAP, INPP5D, CCL20, BMPR1B, JUN, RNASEL, TAB3, PHF14, SOD2, ESR1, TCL1A, ACVR1, PCGF2, RAB1B, PTPN2, CRKL, SEMA4D, HSF2, BCL6, TRAPPC2, PBX2, HOMEZ, FUT8, ZEB2, STK11, QKI, ABCC1, LCORL, NF1, ZNF652, FLI1, MGMT, ABL1, LRIF1, SP1, CACNB3, CD276, PRKCD, SNCA, RBBP8, PTPRO, TIMP3, MEF2C, POU4F2, NR2E1, WT1, TNIP2, LEF1, SEC24D, KSR1, PKNOX1, UBE2N, JMY, INHBB, CDKN2A, WNT7A, DPYD, KDM2B, MAPK9, EZH2, VEGFC, MYC, ZNF513, ATF4, GCFC2, ACSL1, TLR7, BAMBI, MEN1, TGIF2, ZFYVE9, TTF1, DUSP2, NR1I2, AKT1, DDR1, FOSL1, CAV1, PDCD4, NFKBIB, ARHGEF19, GPS1, MAOA, ELF5, SYNCRIP, PRDM1, UBA7, FGFRL1, ID1, STK40, PPARGC1A, IRF7, COL3A1, RASSF2, HIVEP2, MAP3K7, NFATC3, TCF21, NSD3, PTPN1, SOX5, RAC1, RAB27A, SPIN1, SRC, STAT3, RHOA, MAP2K3, NTF3, FGFR3, CXCL10, JARID2, CSF1R, GPD1L, WWP1, CENPF, MYLIP, SGPP2, SUZ12, SOCS3, PURA, MMP9, MCM8, SIRT7, ISCU, HDAC1, HIPK1, NRAS, RHO, TOB2, SMAD4, RHOC, NCAM1, CEP83, SSRP1, CREB1, NCOA3, TSPYL2, CDX2, PRMT5

Column: mmc5.xlsx-TotalGO-Unnamed_302
Caption: Multimedia component 5
Genes (213): MMP9, PRKAA1, KREMEN2, TRIM68, EXOSC2, BRCA2, CHD4, STK11, RUNX3, GSTP1, SIRT7, DNMT3A, COL4A1, TRPS1, RASA1, MECOM, PAX6, HIPK1, AURKB, KLF4, FZD7, PROX1, IRS2, ELAVL1, SRC, S100B, RERE, TTK, ARF4, KDM5B, KSR1, TJP1, MEN1, EZH2, DMD, SMAD3, EGF, SYCP1, CD226, SPRED2, PRKACB, TFRC, GSK3B, TGFBR2, BACE1, IMPDH2, SHC1, HNRNPA1, HMGB2, PPARG, SATB2, CXCL2, MAP3K7, ANG, DYRK1A, PLAUR, ZNF611, FGFR1, PIK3CB, ARID1A, PDGFB, ZEB1, ABL1, PRKD1, INPP5F, MEF2D, CLDN1, RAB1B, PRP4K, SYK, RFX6, MAPK7, TAF10, MTFP1, VLDLR, AXL, NR1H4, PDGFA, BRCA1, FXN, E2F2, STAT1, PKIA, FGF8, MAF, TF, MYC, DDR1, ABL2, ANXA1, AR, PTPN14, HRAS, BCL7A, MAP3K1, CASP3, PTPN1, GCFC2, HDAC2, GNA13, EYA1, CREB5, SOCS2, TCL1A, LOXL2, FUT4, BCL11A, POU2F1, IFIT2, CRKL, FOS, MEIS1, TRAF7, DKK1, MET, PTCH1, MYADM, DCUN1D2, PLK1, MAP3K14, GNAI3, ASZ1, MTHFR, FOXP3, FLOT1, MEF2A, MEF2C, BCL2, MITF, PCNA, SNX19, ESR1, IFNB1, FOXO3, TRADD, CIT, ATF6, WT1, GJA1, POSTN, PAK1, CD44, ITCH, FOXE1, PALD1, SMAD4, PER1, NKX3-1, E2F6, ZAP70, INPP5D, SOX6, TIAM1, DR1, HOXB3, EPAS1, MYB, DDAH1, TRIM8, ITPR1, PSAP, BMPR1A, FBXW7, BASP1, TXNIP, ANK3, GNAI2, HMGB1, MRPL18, ECM1, BAG1, CDK2, CASP8, HOXA1, DOCK4, MAOA, ROBO1, FASLG, PTGS2, PLAU, TBK1, RASGRP1, P4HB, EIF3A, TGIF2, LRIF1, PTPN11, TYMS, MCL1, MECP2, DKK3, PBX2, AKT1, EFNA3, HNF4A, ITGB3, ENG, NR2E1, CTBP1, PPP2R2A, SIVA1, KIT, HDAC6, TBXT, PRKCE, DKK2, PRPS1, MXD1, ARFIP1, TNIP2, MT-CO2, WNK1, GPC3

Column: mmc5.xlsx-TotalGO-Unnamed_303
Caption: Multimedia component 5
Genes (219): MYD88, TCF7, SIAH1, TGFBR1, PIK3C2A, TRIM32, MTA1, TNF, SMAD4, ATG5, ARHGAP26, FGF2, HNRNPK, ARID3A, ALPK2, AR, NRAS, SFPQ, POU2F1, DAPK1, IGFBP3, NKX3-1, FZD5, PRMT5, FOS, KLF12, FBXW7, SOCS1, HERC4, ZEB1, TREM2, KAT2B, ZEB2, PATZ1, BCL11A, ING5, HSPA8, SYCP1, ATF4, TGFBR2, TRIM11, ST3GAL1, BSG, ARHGAP19, TSEN15, DKK1, KPNA4, KLF13, TCF7L1, LRRFIP1, CARM1, CASP3, LOXL2, HNRNPA1, PTGS2, ARID1A, SIRT6, PKN2, HMGCR, YWHAG, ITCH, MTOR, BID, APP, BIRC5, DKK3, IRAK1, GNAI3, DUSP2, FOXE1, CDKN2A, RASGRP1, MUC1, CCN2, NDRG2, COPS5, PRDM1, MAPK7, ACTR2, ERBB4, ERCC2, SH2B1, HMGA2, BACH1, PIK3R1, VIM, COPS8, WNT4, POU4F2, TNFSF13B, CRKL, RAX, RNF2, MYLK, SHC1, PTP4A3, TEX261, CD24, DR1, CSF1R, BMF, BACE1, PTEN, ERN1, STAT6, TLR4, FLOT2, ATG9A, VDAC1, ROCK1, IRS2, PCK1, CA2, TCF21, MAP3K1, SRR, SDC4, KDM2B, CD40, MITF, SOCS2, PGR, AXL, MEF2C, MAD2L1, TRAF3, PBX1, RAB10, TCF4, HNF4G, DNMT3A, SUFU, GNAI2, RB1, PTPN11, CYP8B1, FOXN3, NPAT, MBNL3, PPM1A, OTUD7B, RPS7, SERPINI1, ESR1, ZFP42, SYNCRIP, NSD3, UBA7, PDGFA, BAX, IL10, CTHRC1, ILF2, GRB2, PPP1CC, GATA3, UBQLN1, ABL2, PIM1, RAB11FIP1, ELAVL1, SAP30L, NTN4, SLC2A4, FGB, PPIB, NODAL, FGFRL1, HNRNPD, PDGFB, SETDB1, IRS1, FASLG, CLU, TSPYL2, SPIN1, CACNB3, E2F1, PROX1, STK4, ARFIP1, CALCR, BMP6, ELF4, PURA, TSPAN14, ABL1, ANXA1, UBE2N, IFNB1, KSR1, ATG4C, PRP4K, SPP1, BMP7, TBK1, TGIF1, DDR1, RNF183, ILF3, ERBIN, DOCK1, PRPS1, JAK1, PRKD1, RBBP8, TBC1D2, HTR1B, GRB10, TTK, FGA, ERCC8, CCN1, ADAM12, BRMS1, CDK8, HIPK1, PKNOX1, INPP5J

Column: mmc5.xlsx-TotalGO-Unnamed_304
Caption: Multimedia component 5
Genes (215): PDGFB, GFRA3, RBBP8, EIF3A, PRKD1, POLD1, ERBB4, ROCK1, UBE2I, PKN2, IL11, DAB2, TTC13, BAX, ELF5, TGFBR1, CACNA1C, WT1, STAT6, PLXNB1, HNRNPK, TBK1, NCOA3, CSNK1A1, ISCU, PRKCE, MYADM, ERN1, CCN2, MALT1, RHOC, RHOA, SMURF1, PDE4B, TCF7L1, SRGAP1, PSAP, HLA-G, PITX1, PRKAA1, FASLG, SRCIN1, BMPR1B, AMOT, ZFP36, SOCS4, CREBZF, FXN, DTL, TTK, NOD2, NTF3, GDNF, VAV3, FADD, TIMP3, BIRC5, YES1, HIF3A, RAD23B, HNRNPD, RAD21, FLOT1, CNR1, TLR4, RPS7, STAT5B, CARHSP1, RARB, EZH2, HSF2, BMI1, PTK2, HNRNPU, BID, GLI3, LGALS9, IL13, FOXM1, FGFRL1, ATG4D, RAX, CA2, HIPK1, TGIF1, TNIP2, CD44, MMP16, GPD1L, ESR1, ANK2, PIK3R1, INPP5D, IL25, PSIP1, MAP4K4, GPD1, WNK1, RAB10, NEFL, ITGA6, TYMS, STK4, JPH2, AGTR1, ATG7, TP73, SPDEF, PTX3, ARID2, MAP3K1, ID1, DMD, MAP3K5, ACTG1, HSPA1B, JAK2, LCORL, THRB, UQCRFS1, MCM2, ATM, PLAG1, WASF3, NEDD4L, BMPR1A, BACH1, CREB1, IGF2BP1, IL18, SRC, ROS1, GNAI3, LRRFIP1, ATF6, SUZ12, ICOSLG, QKI, SOCS2, PIK3CB, PROP1, CAV1, TRAF7, CAMK2G, HOXA9, SMAD3, XIAP, MEN1, SNCA, HSPA8, TJP1, DNAJC27, IRAK1, LCOR, FGA, TSPYL2, HDAC2, BRCA1, ACVR1, TNFAIP3, NR2E1, DAPK1, YBX1, ABCB11, ZNF513, SPIN1, FBN1, MMP1, PAPPA, IGFBP3, ACKR3, TCF21, KIT, SIRPA, ATAD2, HSPB2, SYNCRIP, ZNF652, HIVEP2, RAN, SIRT6, NAIP, MAOA, PTPRF, NTRK3, STAT5A, ENG, YWHAG, SERPINI1, BTRC, CHRM1, MPL, HIF1A, XRCC5, SPRY2, AKT1, TIAM1, PTPN14, EDN1, PER1, FOXO1, CERS2, LRIF1, PRKAR1A, MBNL2, ACTB, SKI, RUNX3, IMPDH2, MEF2A, KCMF1, MRE11, ASZ1, RICTOR, RPS6KA4

Column: mmc5.xlsx-TotalGO-Unnamed_305
Caption: Multimedia component 5
Genes (214): CCN2, ATG7, LCOR, AKT3, MTA1, PTCH1, APP, HDAC2, NRP2, RELA, ZIC3, EPAS1, TP63, CD40, ARID1A, UBR5, DNMT3B, DR1, SOX7, ZNF652, LRIF1, SNX6, IRS2, REST, RBL1, INPP5J, IRAK1, MXI1, PDGFA, CYC1, SNCA, ING4, PLAUR, TFAP2A, KCNH1, ONECUT2, SLC22A3, BNIP3, HTR1B, SPRY2, LGALS9, MGST2, DICER1, DNAJC27, ANAPC1, IFT88, ENG, MTA2, SREBF1, JARID2, FLOT1, MRPL18, CSF1R, IL32, ANK3, LOXL2, IKBKE, DOCK4, GCFC2, PDCD10, LIMK1, ECM1, CARM1, CHUK, PROX1, CRKL, ROCK1, TP73, TREM2, CISH, CASP3, TBC1D8B, TIAM1, PRMT5, PAX3, IL34, EYA1, TNFRSF11A, ILF2, TRAF6, ID1, SPIN1, JAK3, ARID2, THRB, BTG2, CCR6, NR1I2, NFATC3, CHRM1, EN2, RBFOX2, SOX6, FOS, FGA, RERE, PRKDC, HOXD8, NFIA, RUNX1, PRKCB, ATF6, ARL6IP5, ACTR2, DUSP2, ATG4C, GNAI3, FMR1, SLIT3, NCKAP1, DLL1, KLF15, TNFSF11, SMC1A, ADAM9, JAK2, CAMK2D, ATR, SMAD5, DAB2, HOXA10, BMPR1B, MTFP1, TNFAIP3, PRKCZ, SHC1, DPYD, FZD6, POLR1H, FASLG, NR1H4, HTR3E, SOCS3, PLAG1, NCOR2, HDAC4, ADRB1, PEA15, BRPF3, CDC42, BASP1, CYP2J2, FOXM1, PIK3CG, ANO1, NR1H3, MAP2K1, JPH2, MAPK7, NR3C2, WEE1, SMAD4, STAT5B, MSC, TTF1, CREB1, CLU, SYNCRIP, OTUD7B, SPP1, SH2B1, BCL10, MSH3, NODAL, TRIM8, TNF, TRAF7, SRF, RARB, AXL, CXCL8, EIF4A2, GPD1L, ADAR, RAB15, KLK6, GNAI1, XRCC5, RASSF2, ITGA5, MEF2C, STAT5A, CCR1, CXCR4, GNA13, IKBKB, RUNX3, ABL1, RHOA, QKI, FOXN3, HOXB3, MAPK8, FOXJ3, PIM1, HDAC9, NKX3-1, TNK2, TLR3, RAB1A, SET, GDF5, HDAC6, SNAI3, FZD7, GABARAPL1, HNRNPU, PBX2, ATG12, FBXW7, WNT4, PTPN9, LIN28A, SDCBP2

Column: mmc5.xlsx-TotalGO-Unnamed_306
Caption: Multimedia component 5
Genes (213): NKX3-1, BGLAP, S1PR1, IMPDH2, GDNF, FGFR3, RHOA, GPNMB, CDK1, BRCA2, TBC1D14, PRKDC, ERCC2, TCF12, PTPN2, HAS2, CAMK2D, IL25, SMAD4, DKK1, CXCL12, DAB2, PTPRF, TYMS, FGA, CDK2, H2AX, MRE11, COL4A2, CSF1R, TNK2, KLF15, DNM1L, WNT1, SMC1A, FLI1, AXL, PRKACB, HRAS, POU2F1, IRAK1, ID1, TMED7, FOXO4, NODAL, CASP3, MICA, HSF2, RERE, TP63, CYP2C8, CARM1, BACH1, JAK1, CAPN6, UQCRFS1, RAB12, IKBKB, MAP2K3, GDF5, MYD88, SRSF11, TNFRSF11A, NLK, ATR, TREM2, ITGA9, FURIN, CCDC88A, SKI, MRPL18, CYLD, POR, MSC, PSME3, MGMT, DDR1, FOXQ1, SP1, REPIN1, SPRED2, ZFPM2, TRADD, S100A8, CPEB4, ITGA11, RHO, GREM1, TIA1, FGF7, JUN, KLF4, TTF1, MAFB, TOB2, SNAI2, NBN, HNRNPA1, SND1, GJA1, RNF43, LIMK1, ERGIC3, CYBB, FOXC1, CEMIP2, TAGLN2, COPS5, PDGFB, PKIA, NR2E1, HOXA1, ENG, RPS6KA4, FZD3, MORC3, MAP2K1, COPS8, PURA, E2F2, EGFR, JAZF1, ROCK1, CTBP1, ETS1, SRC, HDAC6, PRDM1, ANGPTL4, PTPN11, YWHAZ, PPARG, BECN1, OXTR, EI24, RXRA, TCF7L1, STAT3, UBE2N, MAP4K3, CCL20, MAP3K7, PRKCZ, ESR1, ATF4, ARHGEF2, CENPF, THSD7A, ANG, CDC42, PKN2, DR1, TDG, MAP4K4, MALT1, IGF2, SPRY2, CD44, BCL10, MAP3K14, TRIM68, RPTOR, MYO1D, TRAF7, CUL5, IGF2BP1, RPIA, NFIA, FOXP3, BASP1, PRMT5, PAK4, MYCN, SPHK1, TIAM1, DICER1, MATR3, KAT2B, RET, ING4, KDM5B, CCN2, BUB1, ZFYVE9, SNX6, PATZ1, KDM4A, BTG2, TP73, BTRC, RAB11FIP2, HSPA8, BCL6, FOXE1, NR4A3, PAX6, RHOB, PRKD1, RFX6, MMP9, ESR2, CCNA2, ELF4, PTCH1, NOS3, PCK1, JPH2, SP7, POMC, FMR1, XRCC5, WDR37, STMN1

Column: mmc5.xlsx-TotalGO-Unnamed_307
Caption: Multimedia component 5
Genes (209): DEDD, DKK3, PRDX3, TRAF6, HNF4A, DIRAS3, SKP2, HSPA8, SUZ12, DNMT3B, FAS, PPARG, HAS2, NFIB, MYO1D, ETV1, RELA, CHUK, CEBPB, CCL7, AKT1, HK2, FMR1, PTHLH, DTL, TNFSF12, ARL15, GPC5, CCL5, JUN, CYP2C19, ATG4D, BMPR2, VAV3, SOX7, LIMK1, AIP, TRIM8, IDH1, RET, HMGCR, PBX3, HPSE, ZBTB11, PIAS3, CPT1A, PRKAA1, GPD1L, AGO1, KDR, NR1H4, ZFP36, CHRM1, ITGA9, SOX2, TMEM64, DDAH1, ABL1, ABCB11, BCL2L11, MEF2A, BBC3, FOXN3, ERBB4, HMGB2, BMAL1, FOXC1, HTR3E, TTF1, ATF3, RBAK, MEN1, MTOR, FOXP3, ATF4, HTR2C, MYLK, PROP1, CTHRC1, SNAI2, BCL2L1, HNRNPA1, SFRP4, SUFU, MBNL3, FURIN, HDAC6, FGFR1, TREM2, TMED7, RUNX2, VLDLR, NFIA, RB1, CENPF, GDF5, LCOR, PTK2, ZIC3, TGFBR2, TRAPPC2, COPS5, ANG, ERN1, GDNF, TIAM1, HRAS, COL5A3, MET, EFNA3, SMAD3, COL10A1, PCK1, TCF21, RAD52, BMP2, PLS1, BRCA1, BCL10, BMP7, CDC42, PRKCZ, ITGB1, ZNF493, TNF, CACNA1C, ENG, HIPK1, EZH2, NR5A2, FGF8, TGM2, E2F2, JARID2, FUT8, DUSP10, ANGPTL4, PRDM1, CCDC88A, GPNMB, MMP14, NR2E1, ABL2, PCGF2, BGLAP, IMPDH2, KDM5B, ZNF254, S100A9, PADI2, AURKB, WT1, RAB1A, BTK, DDIT4, NLK, BNIP2, MMP16, HNRNPK, TBXT, BMP6, PIK3CD, CDK1, YBX1, SOCS1, RAD50, BCL11A, HOXA10, HIF1A, TEX261, MECOM, PRMT5, NEDD4L, MALT1, RAB14, CASR, PRKDC, PDE4B, POU4F2, VEGFA, TAF9B, BMPR1B, NTN4, STC2, ULK1, KLF6, CCR6, DICER1, MAGEA3, GADD45A, ITGA5, KIF26B, CACNB3, UBE2I, HOXD8, LRRFIP1, TLR4, MRE11, FGFR2, ESR2, RAD23B, LDOC1, TP73, BTG2, MORC3, PKNOX1, RARB, ATAD2, AR

Column: mmc5.xlsx-TotalGO-Unnamed_308
Caption: Multimedia component 5
Genes (209): TGFBR1, SIRT6, WWP1, NEFL, SUFU, CTNNB1, FGF11, GLI3, ARID1A, ETS1, ROBO1, ZFYVE9, GSK3B, CENPF, SERPINH1, NR3C2, MAP2K1, IL6, CDK6, SH3BGRL, VLDLR, JUN, KPNA4, ZEB2, DRD1, CDKN1A, MECP2, NR5A2, PKN2, MBNL2, KLF13, DNMT3A, CXCL10, MEN1, SAP30L, JAZF1, SFPQ, SET, BCL11A, L1CAM, RORC, HPGD, NRP2, PTCH1, RNF2, MAFB, PAX3, MMP1, PTP4A3, NPTX1, DAPK1, CDK3, STAT5A, JPH2, SGPL1, PRKD1, NTRK3, BMPR2, ESR1, PRKCZ, PAK2, VAV3, EGFR, RBFOX2, DLC1, UBE2N, TRAF6, REST, CCL7, PTK2, THSD7A, CRKL, ADAM12, TICAM2, IL18, IDH1, AKT3, PTPN14, VEZT, ICAM1, GREM1, KIT, MALT1, TOMM20, CTBP1, FADD, NR2E1, RUNX2, BAX, ATG4B, KDM5B, PPP2R5E, CXCL8, ING5, ARNT, NF1, HNRNPU, NLK, ZNF217, ERBB4, TAB3, METTL3, BRAP, HDGF, IRAK1, LEF1, GDF5, HRAS, HMGA2, FBXW7, ADAR, AGO1, CD24, NFKBIB, ATAD2, PICALM, CYBB, SLIT3, SRC, PIK3CG, TNIP2, ATF6, FOXG1, TBK1, SREBF1, NR0B1, MYO1D, SLITRK1, TP53INP1, ULK1, HNRNPK, RAB27A, GABARAPL1, XIAP, TP73, DAPK3, MAD2L1, RAX, BCL6, LDOC1, FGG, NSD3, ONECUT2, UHRF1, WNT1, HOXA9, MYB, GJA1, CCL5, CSF1, PPARG, RDX, IGF1R, AXL, TRAK1, DICER1, TLE4, IRF9, INPP5J, MMP14, EZH2, AMFR, BCL10, SMC1A, THRB, BACE1, TMEM64, ZBTB11, EYA1, NFIA, AURKB, KIF1B, LGALS9, AXIN2, IRF7, WNT3A, SMAD1, HDAC6, ACKR3, IRF4, APOA5, LATS2, UBE2I, NODAL, NCOR2, EGLN1, ABCC2, SYNCRIP, SMAD4, FGFR1, LCOR, CDH5, RPTOR, UBQLN1, COMMD1, BAMBI, DVL1, MET, CCN1, TLR4, PBX1, SLC34A2, GADD45A, KLF4, FZD5, RAB11FIP2, IL10, RFX6, PSIP1

Column: mmc5.xlsx-TotalGO-Unnamed_309
Caption: Multimedia component 5
Genes (211): TF, SH2B1, LGR4, PRKCD, RAD50, HOXA1, BTRC, PPARGC1A, JAK3, IRF2, EGF, PURA, DAB2, MTA1, PKN2, HOMEZ, NKX3-1, MAP2K1, XIAP, ALK, HLA-G, EPHA2, DUSP2, TLE4, ITGB1, ATG5, BMI1, ZNF217, TICAM2, SPIN1, BBC3, CCL7, FOXO4, PDE7A, SEL1L, SNCA, FGFR2, PCNA, ATAD2, SOCS3, CRIM1, SDC4, VEGFA, RICTOR, GDNF, CCN2, RAD21, KLF4, ZIC3, ZFPM2, GADD45A, PER1, RXRA, PPARG, SMC1A, SOX7, UBA7, PA2G4, EIF4A2, PTP4A3, PDGFC, MTDH, TNFSF12, AR, BUB1, CAPRIN1, PTP4A1, PRKCH, ATG4B, IL17A, TRADD, CDKN2A, TREM2, GRB10, ANG, H2AX, FUT4, CYBB, ING4, PIK3R1, WASF3, RPS7, DLL1, PPP1CC, EIF4G1, RBAK, BMAL1, HDAC9, GAS1, TAX1BP1, APAF1, SH3BGRL, TGIF2, STK4, ATR, IL6, IGF1, CYP2U1, MAMDC2, HAS2, MMP14, IL17RB, NR1H3, PPP1R10, GATA3, GSK3B, CTBP1, PROX1, RHOA, TRIM32, TCF7, DDAH1, HMGCR, CDX2, TRIM11, VAV3, CXCL12, RAC1, NFIA, RNF2, TDG, ALCAM, IL34, SREBF1, ATF3, IQGAP1, DLC1, CYP2J2, CCNG1, BIRC5, HPGD, CDK2, ANLN, ARID2, FOXP1, WWC1, DAXX, ENG, SUZ12, STAT5B, IRAK1, HSF2, BMP6, GNAI2, ULK1, BECN1, TNFRSF10B, RPIA, COPS8, SKI, PTPN1, RAB13, STK11, ARID1A, CLOCK, TOPORS, IGFBP3, RUNX2, SMARCA4, BID, DMAC2L, NSD3, PBX3, NCKAP1, XRCC5, ARPC5, HIVEP2, AGPAT2, SMAD5, RAB10, APOA5, NEO1, PKNOX1, MBNL3, HNF4A, USP13, GPD1L, SOD3, NFAT5, FAS, P4HB, PPP2R5E, BASP1, CDKN1C, RAB1A, SOX2, RNASEL, MAF, UPF2, NLK, RTN4, CHD9, S100A9, CDKN1A, FOXM1, CHUK, RAB15, HSPA1B, MYC, TNIP2, DICER1, ZFP42, RAB5A, ABCB9, JUN, CALCR, MAP4K3, FMR1, SRC, FOXG1, TFEB

Column: mmc5.xlsx-TotalGO-Unnamed_310
Caption: Multimedia component 5
Genes (209): KIT, FUT4, TRADD, IER2, CD8A, MYC, HOXA9, ARHGAP5, RNASEL, ALDH5A1, DEDD, AGO1, GOLT1A, PKNOX1, KDM2B, LIN28B, RELA, JAK2, JARID2, CDK8, FGFR2, PIK3CA, KMT5A, MEN1, ARF4, HELLS, AR, COXFA4, LHCGR, TRIM11, BRCA1, SPRED1, ERBB4, SRSF11, ANXA1, PTBP3, ZNF493, TMED7, STK4, BMP7, ZAP70, DPYSL2, TNF, STK40, CREG1, SOX6, BNIP3, SNAI3, MYLK, KLF11, BMPR2, CNR1, KDR, MGMT, PPM1A, HDAC1, VIM, MICA, SNCA, GATA3, BCL2L1, TERF1, LDLR, JUNB, CTNNB1, PRKACB, VDAC1, RARB, DAPK1, LDOC1, XIAP, SRC, RERE, RORC, NF1, MAP3K5, FASTK, RPS7, STAT1, DNAJC27, PIK3CB, CHEK1, COMMD1, NFKBIB, NR4A3, FASLG, HMGA2, GREM1, TRAF7, AMD1, INPP5J, MSC, GCSAM, NFAT5, RAB23, ATF4, UBE2I, HMGCR, BMI1, ACVR1B, FGF7, BAX, MYADM, ZIC3, VEGFC, PCK1, PTGER4, PDGFB, PCDH9, HNRNPD, BRMS1, DVL1, PRKDC, MYO1D, ZFYVE9, TRIM24, MET, REL, PIM3, PIK3R1, HLA-G, TGFBR1, GSK3B, BCL7A, SNAI2, MT1M, NCOA3, PSME3, DTL, TERT, MYCN, TNKS2, TLR3, MEF2A, RAC1, IRS2, ARL6IP5, RB1, ANK2, PRKCZ, IRF9, BUB1, RUNX2, PRKD1, FOXO3, CHUK, SH2B1, SPRED2, FOXP3, FADD, CARD10, SIVA1, FZD3, STK11, BTRC, TGM2, GJA1, LEFTY2, OXTR, ST3GAL1, RAD50, FOXC1, AKT2, HDAC9, SMAD3, IGF2, PDE7A, ACSL1, RPS6KA4, BCL10, CDK1, DOCK5, JUN, SOX2, CYP19A1, GDF5, ESR2, XRCC2, RBBP8, SHC1, NR2E1, KLF6, PAK2, MTDH, CLU, AGPAT2, SFRP4, IRF7, HIVEP2, FGF8, ZNF513, EYA1, PGR, LIMK1, MUC1, PIAS3, CYP2C8, DKK1, SGPL1, HOXA10, NR1I2, HNRNPU, L1CAM, SPRY4, NCOR1, MDM4, ASZ1, PTCH1, PIK3C2A

Column: mmc5.xlsx-TotalGO-Unnamed_311
Caption: Multimedia component 5
Genes (208): SFRP4, HIF1AN, ULK1, CARD11, GDNF, ZNF217, MYCBP, ASZ1, FMR1, DAPK1, ACTG1, MICA, INPP5J, BTRC, FGB, VEGFC, TTF1, BNIP2, KDM2B, MYD88, BMP6, DKK3, TFAM, MAP2K3, NAIP, ATR, ERCC8, NR2E1, ANG, TACSTD2, ABCA1, THRB, VAMP2, PTPRO, PITX1, HDGF, CCR6, GLI3, HNRNPK, PRKG1, INHBB, IGF1, ZFP42, SREBF1, BDNF, PIK3CG, ONECUT2, XRCC5, VLDLR, RECK, BCL6, TGIF1, ING5, RPTOR, CYP2C19, IL10, MAF, UBA7, PRP4K, STAT5B, SPRED2, WNT4, FUT8, PPARG, HRAS, CCL7, CCND3, TNKS2, LATS2, HUWE1, APP, BAMBI, WT1, PRKACB, OLR1, S100A8, HOXD8, SOCS4, PTCH1, PCGF2, LPL, COXFA4, CLOCK, NFIB, SRR, PRDX3, MYO10, FBXO11, NR1H4, CTCF, HOXA1, DNM1L, FOXQ1, KDM5B, RBAK, IDH1, SP1, TLR4, GSK3B, DHFR, SEMA4D, CCDC88A, ITGA5, RBBP4, IL12A, KLF12, FRZB, SRC, ERN1, FOXM1, ABL2, ATG7, FGFR1, AKT2, CROT, PPP1CC, BRD7, LASP1, NRF1, SMAD4, WNT3A, KIF1B, KLF4, DAPK3, FGG, CREB1, ETS1, MAP2K1, PTPN1, NRP2, SPRY4, BMP2, CAMK2G, CDC25A, CXCR4, GCFC2, AURKB, HIVEP2, SNCA, KDM4A, TGFBR2, POR, ERCC2, IMPDH2, ID1, PCNA, CDKN2B, NLN, COL5A1, HMGA1, RUNX3, FOXG1, EDN1, POU2F1, PCBP2, FGF8, TFRC, MRPL18, SMAD3, NCOA3, CD276, RPS6KA4, YAP1, TERT, MYBL1, CHUK, TCL1A, ZNF254, KBTBD2, DAB2, ADAR, MAP3K14, DLL1, GALNT7, LCOR, CCNA2, STK11, TBC1D8B, ECM1, CTNNB1, HIF1A, TTK, BCL10, BMPR2, BAX, TP63, KIT, TERF1, TRIM8, MBNL2, MAFB, ESRRA, TGFB2, NFATC2IP, ACSL4, DOCK3, TBC1D9, CLU, ENG, GNAI2, JUN, NOB1, RUNX2, MAOA, MSC, DKK1, DUSP2, ZEB1

Column: mmc5.xlsx-TotalGO-Unnamed_312
Caption: Multimedia component 5
Genes (200): IGF2BP1, CCL5, DVL1, AR, RAB15, PTGS2, FOXN3, DNMT1, PSME3, TIMP3, UBR5, NSD3, S100A9, AGPAT2, HDAC1, SMC1A, CRTC1, ZNF561, INHBB, PRKD1, HNRNPA1, HDAC6, ELAVL1, TXNIP, TBXT, FLOT2, ITGA6, MED13, METTL3, KDM4A, GSK3B, NCAM1, HNRNPK, PTEN, TLR4, CENPF, HMGCR, PRKCE, RAB12, SETD2, HRAS, PRPS1, MAP3K5, OTUB1, BCL10, TET1, CHUK, SNAI3, PDGFA, GATA3, TRAF7, FASLG, TNKS2, ACSL4, WNT7A, ZNF217, BMAL1, TICAM2, DPYSL2, SRF, RASGRP1, SOX2, IL10, COL5A2, L1CAM, MYO10, ERN1, POU4F2, SIRT7, TREM2, ARHGAP5, ERCC8, BACH1, ZEB2, PPP2R2A, ZNF83, FBN1, CREB1, PRKAR1A, CAV1, TAF9B, ABCA1, PIK3CB, PRDM1, LDHA, NTRK3, CCNF, CBL, PRKACB, CPEB3, CDH2, SEL1L, NFIA, KLF12, PRKDC, MMP3, RBFOX2, PAX3, SOCS1, TERT, CHEK1, TCF21, MYC, ELMO2, PROX1, APP, BDNF, TDG, CCDC88A, BCL11A, AXIN2, RAB5B, TGFA, IGF1R, EYA1, FMR1, CDKN1A, IL6R, EZH2, CDKN2B, COL5A3, MEF2C, SIRT6, PTHLH, HDAC8, STAT5B, NUMB, NCOA3, FOXO1, PRMT5, PURA, GADD45A, ING5, RGS5, PTPN1, SKP2, ERBB4, SMAD1, HLA-G, LEFTY2, RUNX2, TP53INP1, SFPQ, ERBIN, ROBO1, ADAMTS6, FZD5, ACTB, MAP2K1, XRCC5, FOSL1, MCM2, TNF, PER1, IRF2, ZNF513, FGFR2, HSF2, ILK, COL4A2, DDIT4, PODXL, SNAI2, ARIH2, BMP2, PPM1A, IRF7, BMPR1A, BCL2L1, NPAS3, LGALS9, AGO1, HIF3A, NR4A2, KDM5B, SPRY2, HSPA1B, NOTCH1, ATF4, HDAC2, JAK3, ITGB1, RHOA, USP13, HMGB1, HNRNPU, IRF4, UBE2N, JUNB, TBXA2R, TYMS, HOXB3, CD24, FGF8, LIN28A, HNRNPD, PA2G4, RAD51, WNT1, TRIM11

Column: mmc5.xlsx-TotalGO-Unnamed_313
Caption: Multimedia component 5
Genes (206): ABL1, TXNIP, ALK, PGR, MYB, DKK2, CNR1, DAB2, NCOA3, ELMO2, FBXW7, SOX6, RAX, FGFR3, TFAP2A, SNCA, GREM1, COPS6, MAP3K7, GCFC2, ATG9A, RAN, GNAI1, AXIN2, MCM2, PLK1, UBE2N, STMN1, TTF1, SPHK1, MDM4, TGFB2, STK40, CLDN1, HSPA4, STK11, PLAG1, PTPN11, ITGA5, APP, TGFBR1, FOXG1, POSTN, SATB1, SRCIN1, SIRT7, ERBB4, WASF3, PIK3CG, PTPN1, SPRED1, TNFSF12, INSIG1, AMOT, SMURF1, AMD1, RET, UBE2A, MEN1, UBQLN1, CCL7, NEDD4L, ATF3, HMGB1, SOD2, SNAI2, ITCH, LGALS9, PMEPA1, BCL2L1, MAPK8, BMPR1A, POU2F1, BRAP, OXTR, MED13, MSH3, TP73, CSF1R, PDE4B, CDC40, PIK3CA, PPARA, NBN, KIT, JUN, NR1H3, GSTP1, FGFR2, CYP7B1, BTG2, COL1A2, TERT, SRC, BCL10, CCNE2, CDX2, MET, GPS1, SRR, IDH1, TBK1, PAK2, NEDD9, GLUL, XPA, DGUOK, HLA-G, RPS7, MITF, RNF2, SOCS2, MMP9, TGFBI, FZD7, KMT5A, PDCD10, HIF3A, ATF6, TGIF1, SMAD3, FGG, DVL1, AKT1, NTRK2, ETS2, PTEN, RBL1, PSME3, COL4A2, PRMT5, ING5, IFI27, GATA6, CHEK1, JAK2, FOSL1, JAK1, TCF4, PIAS3, TAF9B, SOX2, NR5A2, SLC2A1, MYBL1, RAB14, CTNNB1, ROS1, CD40, DAPK1, IQGAP1, SCAI, SAP30L, MALT1, FXN, MTOR, ALDH5A1, IGF2BP1, PATZ1, HRAS, SYK, CSNK1A1, HOXA9, IKBKB, NPNT, ARIH2, GDF5, MRPL18, IFIT2, CXCL2, FGF7, DEFB4A, TAB3, CDKN2A, HDAC6, IGF1, YBX1, ETS1, SMAD5, DNMT3B, HOMEZ, CRTC1, ARID1A, FMR1, HELLS, UBE2C, NFIA, CARM1, RASA1, TRAF6, SSRP1, IKBKE, CDC7, HOXA10, TSPAN14, LIN28A, PPARGC1A, PTK2B, BRCA1, PRPS1, TICAM2, WNT4, FOS, NTRK3, MTA1, GRM7

Column: mmc5.xlsx-TotalGO-Unnamed_314
Caption: Multimedia component 5
Genes (208): MYO1D, BNIP2, FGG, S100A8, ARID2, UBE2A, RNF2, SIRT6, APAF1, TNFSF13, MYB, HIF1AN, PIK3CD, PRKACB, MMP16, JUN, AGTR1, JAK3, DUSP2, CBLB, GATA3, CA2, CYBB, RCAN1, COL4A2, DNMT1, NCOR2, DLL1, GDF5, ATR, RBFOX2, PGR, ESRRA, ESR1, ACSL1, TAB3, OTUD7B, NFIA, CYP2C19, BRCA2, JMY, PAK1, NTRK3, RAD21, STAT6, SOCS6, ANXA2, AURKB, WNT1, GNAI1, BDNF, HMGA1, UHRF1, TSPYL2, RAB23, CPEB4, ERCC2, EXOSC2, KDM5B, GRB10, MCL1, CCN2, FOXP1, RUNX2, TRAK1, MEN1, TP73, EDN1, TRPS1, PIAS3, TCF7L1, BMPR2, FOXP3, MAP3K14, ATAD2, FOXJ3, JAK1, TLR4, ILK, BID, SLC2A1, SMURF1, NOTCH1, LDLR, HK2, MAPK7, EN2, TNK2, DAXX, TCF7, SMC1A, CPT1A, IGF2, VEGFA, CD40, BAMBI, KDM2A, MALT1, NCOR1, PCK1, CTCF, SEMA4D, FSTL1, ZAP70, TNKS2, PHF14, ARHGAP26, PTK2, YBX1, WNT7A, IGF2BP1, CD151, RBBP8, CYP11B2, LHCGR, PIK3R1, ITGA6, LPL, CAV1, MITF, SSX2IP, NR1H4, MYLIP, SKI, IL17RB, FBN2, RPS6KA4, BTG2, FGFR1, CARM1, ENG, GSK3B, NRF1, VCAN, SLIT3, RAB1B, PRKD1, APOA5, TNFRSF12A, CSF1R, SUZ12, UBE2I, IKBKB, FGFR3, ABL1, HIPK1, BRCA1, TRAF7, NTF3, OXTR, CTHRC1, LIMK1, IMPDH1, PDGFB, KDM3A, NF1, MTAP, CLU, TAB2, CACNA1C, GRB2, HIPK3, HIF1A, TCF21, NKIRAS2, DDAH1, SYCP1, PTGER4, MICA, HDAC6, IDH1, AXIN2, TNIP2, PPP1R10, RPS7, NCKAP1, MMP14, LIN28B, FASLG, BRD7, AMOT, PTEN, NPC1, PRKG1, SNCA, SNAI3, SYK, FLI1, UBE2C, NEO1, VAMP2, FUT8, NR2E1, ITPR1, CBR4, SPRY4, TAF9B, IGF1, KDM4A, SRC, FBN1, BCL11A, SOCS2, IRF7, ARHGAP12, PRKDC, CDC7, PKP4
